Paper: PMC12161284
Source: Rummagene, which extracts columns of genes from supplementary tables. Genes are given as human symbols even where the study used another organism, and not in the table's order.

Column: v1.xml-Table_1-gene_symbolb
Genes (9): PALS1, IDH1, PNP, GPD1, ACO1, PDXK, FKBP1A, NME2, MDH1

Column: v1.xml-Table_2-gene_symbolb
Genes (9): CIDEA, PTTG1IP, GPRC5B, GPRC5C, CD151, CHP1, HPN, PLIN2, ADAM10
